Paper: PMC11245000
Source: Rummagene, which extracts columns of genes from supplementary tables. Genes are given as human symbols even where the study used another organism, and not in the table's order.

Column: media-2.pdf-0-Unnamed_1
Genes (16): CCR5, CCR6, CCR7, CD101, CD38, CD4, CD69, CD8A, CTLA4, CXCR3, ENTPD1, IL7R, ITGAE, KLRB1, PTPRC, TBX21
